Gene lists read by software from the paper's tables and supplementary files (Rummagene). Names were converted to human gene symbols, whatever the organism studied; row order is not kept.

Genes (591): FGD4, LSM7, STAG3, ATAD5, SECISBP2, SCAF11, AP3M2, DCAF5, REV1, RAP2B, CCDC191, MAP3K2, ATOSA, CNOT4, LUC7L3, CDK13, BRWD1, DYNC2I1, LRRFIP2, RAD21, HCFC1, HS2ST1, TTL, CDC40, SRSF1, PUS7L, SUPT20H, OSBPL11, CASP2, LEMD3, NACA, VPS41, APPL2, DTWD1, ACAP2, TRAF5, CRCP, RC3H2, SON, CD2AP, UGCG, EEF1B2, WDR33, PAK2, TRPM7, MAP3K3, FRYL, METTL2B, RAF1, NAP1L1, SLC25A36, UPF2, RASGRP1, RPS12, SERTAD2, SFT2D2, HIF1A, SMCHD1, C21orf91, RPL18, NFATC2IP, LENG8, GOLPH3L, MYLIP, CD96, BCLAF1, ZNF254, PCSK7, IFNAR2, AASS, KIAA0040, HNRNPC, RC3H1, ARID4A, ANKRD10, ZNF518A, OSTM1, PRKAA1, ADD3, CDHR3, LILRA1, ASH1L, TMEM123, JARID2, CHD6, APPBP2, STAG2, MED23, LRRC25, ZNF609, MON2, SRSF11, KDM5A, NRF1, NBPF20, NAPEPLD, CILK1, ELF1, FOXJ2, KIF3B, TMX4, MPHOSPH9, RPAP3, OTUD6B, RBPJ, CSNK2A1, PARP12, MEF2A, MTPN, NFAT5, AP1G1, RPLP0, HIGD2A, TTC14, ANKAR, B3GLCT, GMFB, VMP1, CSNK1G1, CDR2, IKZF1, ABHD14B, CDC42, GPATCH3, DIS3L2, G3BP1, SH3KBP1, GSR, WDR7, CALCOCO1, ATF2, TIMM10, NUP58, MOB1B, KLHL42, BICD2, TCF12, NRDC, CDK17, ING3, PHTF2, AQR, PCTP, ITSN2, RPS19, DNM1L, RPRD2, RBM14, ULK4, RBL2, ATF1, WDR19, RAB3GAP1, EIF3A, UBE3A, H6PD, AXIN2, SLC39A10, CPEB4, SNX14, MCM3, RPL19, CLEC4C, PARN, CHMP1B, ARFGAP1, ARPC4, AK9, CCP110, SRRM1, CCPG1, HNRNPA2B1, FGFR1OP2, TCTN3, ARIH1, EFR3A, OMA1, MEF2C, FHIP1B, RNPC3, EPC1, ZRANB1, CLEC2D, BRWD3, EFCAB14, SNRK, ATAD1, UBE2J1, MTR, DPYD, CHD9, RPL10, RBM27, IL3RA, CTNNB1, PIK3CG, POLH, PPP1R2, DNAH14, MBNL1, TEX2, SMARCA5, UVSSA, DEF6, CLCN5, CEP135, EIF2AK3, CASP8, DNAJC27, DESI2, HACE1, PSMC6, IGIP, MTA3, HELQ, SUSD6, ROR1, TRDMT1, JMJD1C, TOR1AIP1, MSH3, WDR44, PKD2, NUP133, SENP7, RNASEH2B, OSBP, VDAC2, BTBD1, HELZ, WIPF2, ZMAT3, MRPS5, RHOT1, NFATC2, ENTPD4, PPP1CB, SLC38A9, R3HDM2, POLDIP3, PRPF38B, TAF1A, BICD1, SMC5, CCNH, ZNF292, SMDT1, DDX17, SLC25A37, ARFGEF2, RLF, BAZ1B, PHF3, CCDC186, APOBEC3D, SNX18, BRD10, ATG16L2, PPP1R12A, POLR2A, ATP6V1A, ANKRD36, ZMYND11, OARD1, EIF3H, NUMA1, BUB3, CEP78, SPG7, KIF20B, GAPDH, PDK1, ZRANB2, CCDC85B, RBM39, NIPBL, PLCL2, PGGT1B, ARHGAP5, CREBBP, PTBP3, SCMH1, RNMT, DAPP1, ARID1B, PSME3IP1, TIA1, C2orf68, ISG20L2, BAZ2B, MANBA, NPEPPS, TAB2, RPL14, CUL5, IWS1, MACF1, POGZ, UHMK1, VEZF1, LONP2, TMEM41B, RPL18A, TMEM33, FNBP4, SSBP3, FAM13B, SOCS1, NAA15, TPP1, DEK, SRSF4, ZNF644, MKRN1, OXA1L, ARID1A, L3MBTL3, RBM6, INVS, CHD8, PRDM2, CAPZA1, ARHGAP30, P2RX1, SLTM, UVRAG, ZNF615, LCP2, EMB, AKIRIN1, SRGN, TMEM135, APC, WASF1, RXRB, SUCO, ZC3H6, CDK12, WDFY1, HK2, NEK7, OGT, AVL9, TIGD7, MDM4, TCOF1, FBXO9, RGPD2, RBM25, ZNF10, SREK1, RTN4, THUMPD1, PRRC2C, EP300, HLA-B, AGO2, STX7, STX3, CDK19, ZC3H18, ARHGAP15, MAN1A2, RERE, LBH, WSB1, GRSF1, RASA1, YAF2, ATP6V1D, PTPRE, SOS2, N4BP2L2, RALGAPA1, NKTR, LCK, PPP1CC, RPL22L1, AMMECR1, IDS, TBC1D31, FAM111A, CELF2, PPM1D, IRF3, HMGB1, LMO4, PRPF40A, CYB561A3, FMR1, MSL3, TAX1BP1, LUC7L, SHOC2, TERF2IP, LYST, SPOPL, RPL6, LARS1, GKAP1, MFF, KIF5B, PCF11, ZMYM2, MTHFR, CSNK1A1, TRIM38, ARID4B, NR3C1, SLC35E1, ROCK1, KPNB1, JAK2, RPL11, SMG1, SLC16A7, BTF3, CCNL1, THUMPD3, SOX4, ZNF529, RIOK3, RSRC1, PCMTD1, RPS9, MIS18BP1, RASA3, DICER1, KTN1, TMEM170A, NME2, ETNK1, TOPORS, PMS1, GIGYF2, RPL12, SF3B1, WNK1, TRIM28, GNPDA2, SIMC1, ARGLU1, SMNDC1, CARM1, PRKACB, CHD2, PPM1K, GTF2I, ATG13, TECPR1, SMARCE1, DGKD, RPL7A, STK17B, RAB3IP, GOPC, PCDH9, USF2, KIF2A, SKI, SAMHD1, TMEM71, SLMAP, RSRP1, ZHX2, TCF4, EIF4G2, PDCD10, MSL2, PPP4R3B, FUT8, RPIA, PDS5B, PRR14L, YTHDC1, KMT2C, USP47, UBQLN1, ZNF141, CAAP1, HSP90AA1, XRN1, UBLCP1, RNF141, RBM5, CDK6, HMGXB4, DHX15, RHOQ, LUC7L2, AKAP10, SEC63, ZNF14, NBPF14, ERO1B, RPL5, CCDC141, CAMK2D, PDK3, NCKAP1L, RPS3, EIF4EBP2, RABGAP1L, LARP1, ZMAT1, DCAF13, POC5, SIKE1, VPS4B, ATP10D, EZH1, SERINC5, USP7, TAF7, BPTF, TMX2, FCRL5, UBXN4, GLUL, PNISR, BRD2, GCC2, ASAP1, BTAF1, RPL23A, SUGCT, FAM193A, STX12, STX16, BCL9L, SHPRH, HNRNPH1, RALGAPB, GALNT1, MSI2, IQCB1, TIAL1, ZNF207, KIAA0319L, NUCKS1, SCFD1, DR1, RASSF5, NSD1, ELF4, UBFD1, TMEM131, TRMT1L, PEG10, IPO8, RPL29, CREBZF, TRIM35, SPEN, RNASEH1, USP8, GPBP1, RBBP5, YTHDC2, GON4L, DOCK11, ZNF169, MTF1, NUFIP2, THOC1, SAT1, PRDM15, ACTR2, MED20, FBXO3, GAPVD1, MPPE1, TTC13, CPSF3, CUX1, SLA, RAP1B, CASD1, TRAPPC8, TNRC6B, CHTF8, RNF111, PDCD6IP, IFNAR1, ZNF605, RPS7, TCF25, KPNA6, STIM2, CDK5RAP1, RPAP2
Column: 41514_2024_185_MOESM13_ESM.xlsx-B_naive-name

Genes (11): RPS7, SNX14, ARPC5, TTC14, GLE1, RPL6, PRH1, PIAS1, RPL24, NACA, RBM39
Column: 41514_2024_185_MOESM13_ESM.xlsx-CD4_CTL-name

Genes (379): C2CD2, SNX18, MBNL1, PPIP5K2, DICER1, NKTR, UTP23, HSP90AA1, KAT6A, FGF9, OXR1, EMD, YTHDC2, UHRF2, PMS1, PSMC1, ABLIM1, ZNF84, CENPL, OXSR1, PCF11, STAG2, HIGD2A, TNIK, MCCC2, DYNLT2, EDRF1, ATXN7L3B, ARL6IP1, H4C5, ARPC5, RAB3GAP1, TOPORS, STK4, ANKRD36C, LGALS1, FUT7, ZNHIT6, NFKBIZ, KDM2A, TNRC6B, NSUN4, NPIPB5, GPAT3, CSNK2A1, WDPCP, ANKRD13C, NUMA1, TMEM168, TRA2A, CENPC, SNIP1, TGFBR2, ZNF346, SEC22B, MBD5, VWA8, ITM2B, SMDT1, POGZ, CDK17, ZNF566, BAZ2B, CNOT4, ZNF830, GPATCH2, CHMP1B, PDE7A, SMCHD1, HAPSTR1, CDK13, CREB1, APC, GMCL1, NUCKS1, IFI16, IFT80, RIC1, B4GALT1, KPNB1, SMG6, ARIH1, RBM26, CRIM1, GCNT4, PHF20, TRNT1, RAP2B, NPIPB4, HIPK2, BCLAF1, GUK1, VIM, MEF2A, CHD2, IPCEF1, UPF2, CCNT2, PAWR, GLRX, ZNF439, RAD21, MRPL42, PPP4R3B, C19orf53, PNPT1, USP45, HEXIM1, TCTN3, NOC3L, UBA6, SCML1, ZNF426, SRP54, REL, COX6A1, ARFIP1, PLAC8, CNST, NR4A2, ZMYM2, ATL2, MTA3, SDR42E2, CELF2, NFAT5, MYLIP, PTGER2, EPM2AIP1, RNMT, ESCO1, TMTC3, ITGA4, CTDSPL2, GABPB2, EDEM3, HNRNPA2B1, ATAD2B, LONP1, PIBF1, SREK1, ARF4, ZNF10, H2BC15, TSGA10, RPRD1A, RPLP0, PIAS1, CHD3, STX17, CCNL1, CEP44, DIS3L2, MTAP, NUP58, SLC12A6, RSRP1, A1BG, PTPRC, RLF, TAF7, WSB1, ZNF75A, RNF7, XPO1, NFATC2IP, YME1L1, IFRD1, CDC40, LRCH1, NRIP1, CEPT1, SPG7, SRSF6, SLC25A36, CWC25, LSG1, ACAP2, MAPRE2, STXBP3, MED17, TRDMT1, CAMK1D, PPIAL4G, EXOC5, DNM1L, HINT2, BCL10, RPL6, CREBBP, ZBTB11, IRAG2, RAB33B, MSANTD2, SH3BGRL3, CCNH, TSPYL2, FBXL4, PPP2R5E, N4BP2L2, BCL2L1, CAPN7, THUMPD1, CDYL, BIRC2, YARS2, NOL10, UBXN4, MOB3B, JUN, POLI, TSPO, H2BC11, COX15, STK26, ASH1L, PWWP2A, MON2, SLC39A10, RSBN1, PYHIN1, TBC1D23, LUC7L2, HECTD1, RANBP6, RPL14, ARID4B, KLHL8, LARP4, AGO3, DRC8, NR2F6, PADI4, AP3M2, RGP1, MXD1, HIBCH, SMG1, N4BP1, SRRM1, MDM4, SF3B1, ARGLU1, SNRK, CRY1, SIRPA, DCUN1D1, ZRANB2, CREBRF, UVSSA, SOAT1, COQ7, ANGEL2, MED23, MRPL34, EIF2AK3, WIPI1, RBM48, KTN1, TTC14, ATXN2, PPM1K, PSMB8, MED1, TRIM59, CCNT1, GCC1, ATM, BORCS5, SLC35A1, SEC61B, LTN1, NUCB2, LMBRD2, CDC16, NDEL1, ATR, UBXN7, CDC42, S100A10, RAP2C, SCRN3, FAM117B, JMJD1C, RPL36AL, ZNF518A, PNISR, CLASP2, GAPDH, KLHL18, NEK9, TAF15, ZMAT1, RBL2, RNPC3, CUL5, EPC1, FNBP4, PRKACB, LUC7L3, SECISBP2, AVL9, CD70, SMIM12, SON, PPP1R2, TERF1, GIGYF2, IL1RN, LBH, AAK1, MOSPD3, SEC63, HNRNPH1, PLP2, RBM39, NEDD1, PCMTD1, BRWD1, NSD1, LONP2, THOC2, GPATCH8, DCAF8, CNOT8, FZD3, FTH1, SLU7, SLC30A5, MLLT3, RPAP2, UBQLN1, AGPAT2, ARHGAP5, STAT3, TXN, IL6ST, TNFAIP3, GLIPR2, LIMS1, KDM5B, OTUD3, CREBZF, TMEM154, CAND1, ARFGEF2, NAP1L1, EIF2B3, CALU, NSUN6, SHOC2, RAB11FIP2, PDE7B, TIMM10B, ELF1, EBLN2, SRSF11, GCC2, NLK, CCDC85B, MTR, MTMR3, FOXP1, COMTD1, ARHGAP32, RC3H1, ZNF493, LNPEP, CEP350, IBTK, HNRNPR, TMC8, H2AC15, ZNF451, BZW1, SLC38A2, ZBTB20, PPP2R5C, ZBTB40
Column: 41514_2024_185_MOESM13_ESM.xlsx-CD4_Tcm-name

Genes (595): SREK1, PLCB1, SUCO, NAPEPLD, PTPRE, KLF12, SAMD9, SF3B1, CREBRF, ARPC5, PUS7L, CBL, PMS1, HMGCS1, VPS13A, TLR2, SLC35A3, IPCEF1, SCRN1, SLC7A6OS, NHLRC2, TIPRL, LIMS1, SNX14, INTS6, RAB6A, TFDP2, FOXN2, TERF2IP, PREX1, WDR73, DNAI7, N4BP2L2, VPREB3, ABLIM1, APPBP2, ADTRP, JAK2, NMT2, COLGALT1, BCLAF1, GPALPP1, CIMAP2, ATP2B4, DCAF8, ZRANB2, KAT6B, KIAA0319L, KPNA6, MSH3, PRAM1, ATP10A, SLC7A1, GALNT1, TGS1, NUP58, PAK1, TTC14, SIDT1, BCL11A, WDR43, HNRNPA2B1, CNOT6L, IBTK, CHMP1B, BTBD1, SEC63, KPNB1, CPNE3, LANCL1, C19orf25, SP100, YME1L1, ITM2B, ZNF10, KAT6A, VPS36, NBPF11, PLGLB2, PPP1R2, MAT2B, SENP7, DCAF10, MBNL1, MON2, POGZ, EDRF1, YTHDC2, SLC39A9, FSAF1, RAB29, TTYH3, XPO1, TMEM106B, TBC1D4, KANSL1L, ZNF318, MFN1, ANP32E, VTI1A, SOAT1, CA2, FAM13A, SIKE1, SDR42E2, WDR48, H2BC15, RPL7A, RBL2, RABGAP1, SEL1L, SNRNP25, SHOC2, SMG1, ARMC8, ABCE1, MAPRE2, PPP2CA, RNLS, DLG1, PLAA, PRKACB, TTC21B, NUP153, PTBP3, SCAI, SCYL2, LNPEP, RSRC1, CUL5, NAA35, PPIP5K2, NCOA7, PYGL, CDK19, WDR33, MED1, PPIAL4G, REV3L, DRC8, PPP2R5E, NOM1, PHTF2, WDFY2, TARDBP, DBNDD1, FAM120A, IFI16, NUCKS1, NIN, GAPVD1, EIF3B, SMCHD1, TAF7, LMBRD1, RBSN, DDX21, MACF1, ABCA5, ARL8B, YTHDC1, VWA8, PAWR, PRKD3, RNPC3, H4C15, DHX8, RPRD1A, PARN, THOC2, RBM25, NFKBIZ, CHD2, NR4A2, NFATC2, RIOK1, ZC3H11A, ARID4B, SNIP1, ACTMAP, POLK, JMJD1C, CCR9, ATM, CDC42, CSNK1G3, AKAP10, RAP2C, INPP5D, ATAD2B, ARL13B, COL5A3, HERC1, TMEM71, RPS7, ZMAT1, OSBPL11, ZNF529, CELF2, BLTP3B, KLHL18, PPP2R5C, FRYL, PYHIN1, SCAF8, MMS22L, USP33, PAPOLA, AUTS2, BROX, MKLN1, HHEX, MGA, CAPN7, NR2F6, EXOC5, GLUD1, TAF15, ARHGAP30, DRAM1, B4GALT1, PIBF1, NUP214, ZNF557, CR2, SESN2, LBH, AGPS, RSRP1, SMDT1, NUP43, KCMF1, FTH1, CREB1, CCNH, ABHD14B, TGFBR2, NPIPB5, YES1, MTMR6, AAK1, NCKAP1L, ERBB3, MAP2K6, STX16, BLK, ARHGAP31, EML4, RC3H1, CCNL1, SPRTN, UBA6, CCPG1, AKAP9, RPL6, IRAK4, ATP6V1H, EFR3A, SPG11, ZNF652, ACAP2, PLXNA4, MTR, SPCS3, STK4, GATAD1, ARID1B, BIVM, PHF3, MAML2, MXD1, MBD5, PCSK1N, NCBP3, NRDE2, CSNK2A1, SCAMP1, KDM5B, RPAP2, NCALD, TRAPPC6B, REL, BLNK, RBM34, ITGA4, INSIG2, ELF1, ATOSA, RUNX1, CDC40, P2RX7, FOXO3, SLC36A4, CDK11A, ZNF292, AFF4, SLC46A3, AGPAT5, ZMYM1, ADD3, CELF1, CFAP97, ARL6IP1, RPS27L, RELL1, CHIC1, ADK, CHRNA1, ARHGEF9, PDCD6IP, TMX4, RICTOR, C19orf53, ACTR3, RALGAPB, LARS1, DNAJB14, SLC39A10, BCL11B, PDE7A, CLASP2, TNFAIP3, NRIP1, UBR2, RBM14, NFYA, USP8, CRY1, PCSK7, SHPRH, NBPF19, TM9SF4, PLCG2, QSER1, FUBP1, ETNK1, ACTR2, PGBD4, BZW1, PSME4, G3BP1, MDM4, FNIP1, LTN1, JAK1, TRIM59, RLF, CEP43, PPP4R3B, KIF3A, ARF4, LYST, SLC6A6, RNF41, SIPA1L1, GCLM, SCGB3A1, TBC1D31, PRKAG2, COQ7, DICER1, CSRNP2, NFATC2IP, SERF1B, LCLAT1, TAF2, UTRN, SMYD4, AGO3, SETD7, CCAR1, CNOT4, TOPORS, SMARCA5, CR1, NSF, TCF4, PPP1R12B, HYCC1, TRAF5, RREB1, PNKP, C2orf68, PLEKHA1, PLD1, TLR8, ZNHIT6, RBM39, BCL10, WARS2, HIBCH, KLF8, POLE3, LRRC58, STK17B, CANX, MAP3K5, PHKB, PHF20L1, CEP44, PPP1CB, GAPDH, H4C2, AQR, CDC5L, ARGLU1, PRH1, DYNLT2, IRAG2, CCDC88B, KIF9, CPSF2, TIA1, TRIP11, SPG7, DIP2A, NFAT5, FBXW11, RALGAPA1, RBM4B, DBT, ZNF233, DENND4C, GBP4, ZMYM2, TIMM10, TNRC6B, SLC38A2, ARHGEF7, LENG8, YIPF4, FNBP4, CDK17, URGCP, UPF2, PHOSPHO2, C21orf91, PCMTD1, TMEM41B, HELZ, LTBR, TMEM117, BTAF1, RABGAP1L, SLC4A7, SON, HERC4, GPATCH8, LPP, RBM27, NUP155, ZNF280D, CHD9, ANKRD36B, CFAP96, SRP54, CAPZA1, CAMK1D, ARIH1, RPRM, ATAD1, SLC38A9, PRMT9, PARG, KIAA1328, NOP58, SLC9A8, NSD1, NBR1, SMNDC1, NKTR, KDM2A, FBXW7, PAQR7, RPL19, PTPRC, HLA-B, RNMT, KDM5A, SPIDR, RBM48, ARAP2, CCDC93, PIGB, RAB11FIP2, ZNF426, H4C16, IER5L, RAP2B, LETM2, R3HDM2, VPS53, SRRM1, HIGD2A, DEMA1, HECTD1, TAX1BP1, RIOK3, WSB1, FOXP1, VAMP1, TRA2A, BICD1, AGPAT3, UTP23, RORA, ADAP2, UBXN4, POLR2B, KMT2A, ITSN2, HSP90AA1, UBR5, SP4, TMEM33, TMEM219, RNASEH1, ATR, IKZF3, HNRNPA3, DYNC1H1, PPM1D, MED17, MEF2A, ARHGEF12, ILF3, MED13L, APC, ST7L, RIF1, LILRA1, USP34, ZSWIM3, PRMT3, UBQLN1, MYLIP, MAP3K4, ARID2, DESI2, BRWD1, MEF2C, PRPF38B, PNISR, VCP, UVRAG, AP3B1, STAG2, HNRNPR, MED23, CTSS, SRSF11, TLE4, A2M, TMEM154, FER, CEP97, AGO1, PLAGL1, ATP9B, THUMPD1, SMAD7, GNB4, TNFSF13, FHL3, ARL17B, SRSF4, CCDC186, PCF11, AHR, DGKD, TSC22D2, ZFC3H1, ANKRD36, TMEM87A, TSLIG3B, BLOC1S1, UBE4A, EPC1, ZCWPW2, LUC7L3, ROCK1, CNST, UHMK1, DTHD1, EXOC4, HIF1A, RPL14, CTNNB1, KANSL1, PRRC2C, BAZ2B, PDE12, MTPN, SECISBP2, ACSL3
Column: 41514_2024_185_MOESM13_ESM.xlsx-CD4_Tem-name

Genes (823): KANSL1, CUL5, CCDC15, LRPAP1, LEMD3, CSNK1G3, TMEM41B, TCTN3, FNBP4, KDM5B, SKIL, TCF12, PTGER2, ATP6V0A1, BICD1, METTL9, RGMB, NCKAP1L, MYSM1, PRDM2, NME3, NUP133, ATP13A3, NPIPB5, TCEANC2, PUM1, GALNT1, TMT1A, MEOX1, TOX2, ATXN3, ZMYM5, LSM14B, NMT2, FAM217B, GIPC2, THADA, RBM26, ZNF141, KCNMB4, SERTAD2, YTHDC1, UBXN4, BRD9, ARFGEF2, TAF15, MAML3, LTN1, CNOT6L, NKTR, BLTP3B, ZNF10, RNMT, CREB1, ARPC5, IGSF11, TAX1BP1, GRPEL1, UBE2E1, CDC40, HLA-DRA, SRSF6, EPC1, CAPN7, ZNF711, CCDC30, TTL, RPL5, GALNT13, NPIPB4, HAGHL, LBR, CHD2, PCSK6, ZC3H11A, LRRC58, JAK1, IARS1, ZNF518A, NFAT5, SKAP2, VOPP1, INPP5D, GMCL1, APAF1, TMC8, CBR4, POU2F1, PPP1CB, METTL2A, RPRD1A, REL, YIPF4, PAPOLA, SIKE1, ZNF514, RIC1, OXSR1, ZNF776, HACE1, FZD6, OTULIN, ZNRF1, AKNA, NRIP1, NR3C1, METTL15, ATR, NAPEPLD, PIM2, NCALD, SOAT1, ANKRD10, SLMAP, NLRX1, EXOC4, TGFBR2, UBE2K, TCAIM, CHML, PDS5B, ACTR2, ZBTB11, ATOSA, MSH5, TOPORS, GPATCH8, TRDMT1, SLC25A46, ZNF169, SLC38A9, BNIP3L, ARID2, OXR1, DTD2, IL15RA, PRKACB, ZNF117, PKNOX1, DGKD, MXD1, TTC14, HNRNPR, EPB41L3, ARFGEF1, HELZ, OSBPL1A, RPS6KC1, ARMC8, ARHGAP32, PTPDC1, IL2RA, FOXN2, SCML1, TCF4, PRKD3, HIF1AN, RBM39, NRCAM, FAM120A, HVCN1, LIG3, RALGAPB, ZNF451, MSH3, SLC30A5, NBPF19, HPGD, XPO1, IRAG2, FMNL3, ZNF654, NLRC3, ZDHHC20, DICER1, PUS7L, UBXN7, FBXO28, PIK3CG, DNAJB14, TRAF6, ZKSCAN2, ANKIB1, INO80D, S100A11, HNRNPH1, ZNHIT6, PLEKHA8, CSTF3, APPL2, SNRK, ZNF652, TM9SF4, PIGB, MPHOSPH9, PAPOLG, PPP2R5E, SEC63, MYEF2, ATP10D, EPHA4, TEFM, IPCEF1, BAZ2B, TIGD7, ATF6, MLYCD, SWAP70, XPO4, LATS1, FAM117B, ADGRE5, DNMT3A, AAK1, ARAP2, TTC3, ZFYVE27, RHOBTB3, SERPINE2, BCL11B, EAPP, BZW1, HAX1, UBN2, PRH1, ZFAND4, CCNH, BLTP1, UBE2E3, DENR, LIN52, LRCH3, TMEM168, ENO2, STRAP, GAPVD1, S100A4, CARNMT1, STK26, PNISR, MMS22L, PPIP5K2, GATAD1, RRBP1, HAPSTR1, YME1L1, CLASP2, R3HDM1, TLE4, USO1, RPS3, JMY, SLC7A6, MAPK6, MEF2C, LYZ, PLAA, PIBF1, SYNGR2, EIF4G2, H4C5, MDM4, HSP90AA1, RAP2C, ITK, TLK1, RAB30, MCTP1, PLCB1, CNST, RAP2B, GTF2I, DPPA4, LUC7L3, SMC5, UBE2E2, FYRD1, COQ2, OSM, CLEC11A, AGO3, TNFAIP3, DEMA1, POLR2J3, CD164, HS2ST1, SRRM1, MTPN, WDR70, PLP2, GALNT2, CAMK1D, POLK, SERF1B, HECTD1, HNRNPA3, VAMP1, RPAP2, ADCY7, PNPT1, STAG2, FNIP1, RUNX1, MEF2A, ARID1B, ATM, DYNC1H1, NDFIP1, LANCL1, UHRF2, ANKRD17, SOCS3, MRPL42, USP8, SCMH1, QTMAN, NSF, ATRN, IL13RA1, USP34, FLNB, YAF2, UPK3A, TBC1D32, TNRC6C, GPBAR1, RB1CC1, TIPRL, POGZ, AFTPH, KDELR1, CSNK2A1, RAB21, RPL23, LBH, KCNQ5, FTH1, FIP1L1, NSD1, RPRM, TCF25, REV3L, HIGD2A, ARGLU1, MT1E, SLC7A6OS, COMTD1, LARP4, RBM5, GPALPP1, SCAI, C9orf40, EMD, UVRAG, HNRNPA2B1, BCLAF1, A1BG, UBE2R2, BCL11A, RPTOR, TTBK2, CD200R1, ZKSCAN1, MCEMP1, NIPBL, EYA3, SLC35D1, EEIG2, ITM2B, THEMIS, AGGF1, TRIM69, ARHGEF7, SUPT20H, G3BP1, UBR1, LAT2, ITGA5, TMLHE, GIGYF1, USP38, NAP1L1, CFDP1, SMAD5, SETD5, SREK1, EHMT1, ZNF101, SECISBP2, AK9, TMEM165, SKIC3, KDM7A, ZNF827, DDX11, UVSSA, NCOA3, PCF11, RFXAP, RAP1B, SMDT1, SOCS2, HIF1A, PNPO, SMG1, KAT6B, EXOC5, DNAJA2, DYNC2I1, GLIPR1, RC3H1, ZC3H8, RNF125, OXA1L, N4BP2L2, SNRPA, EID1, SLC39A10, KRIT1, GPCPD1, DLG1, RTN4, UHMK1, FOXP1, GAPDH, RPS6KA3, CHD3, APC, MLXIP, ACTR6, SFI1, ARIH1, RPL14, AGPS, WDSUB1, TNIK, TRMT13, ATP11B, SATB1, ABCD3, ZFP91, MAPKAPK3, PHKB, KDM2A, TMEM106B, HSD17B12, KMT5B, KDM5A, TRERF1, STAG1, RAB3GAP1, RRN3, UBQLN1, BRAF, BMPR2, PRMT3, RPL6, GSK3B, RANBP10, CR2, PTBP3, KIDINS220, VPS39, LTA, MDM2, RBL2, SCFD1, HERC1, SLTM, CD200, USP33, CTNNB1, MIS18BP1, PLEKHA1, CAND1, MPPE1, SOS2, MON2, VPS8, ZFC3H1, PI16, ARRB1, TTC13, CDC73, PDE7B, CARF, JMJD1C, NR2F6, PTPRK, IRF8, NUCKS1, CCNT2, VAT1, IPMK, KIAA0319L, STX17, CUX1, HIPK2, WASL, ABCB1, WDR33, MTA3, KPNB1, NAA16, PSMG4, ITSN1, CACHD1, RGS16, INTS6, CPNE3, ATRX, AFF4, PHACTR2, SNX18, SCYL2, FAM76B, NUP153, ZMAT3, PGBD4, LCLAT1, RSRP1, CFAP97, PPP1R2, MTR, EBLN2, CDCA7L, KAT6A, PPP2R2D, TIA1, TAOK3, STK4, ZNF280D, R3HDM2, DCAF8, TPP2, ANGEL2, TNRC6B, NFKBIZ, MCC, RICTOR, AP3B1, PPP2CA, TAF7, ELF1, ATG14, MAP3K2, MED17, SLC25A45, SENP6, SLC38A1, XRN1, MACF1, ARHGAP26, FAM13B, RNPC3, CELF2, STX3, CRBN, RPP21, INPP4A, SFXN5, HHEX, CHMP1B, ZBTB20, DYNLT2, PURB, VPS13B, BTBD3, B4GALT4, C3orf38, SLC2A1, ZMYM4, RPS7, YY1, EDA, ZNF292, ATF7, YPEL2, GOLGA6L9, TRPM7, ERP29, CHD9, HNRNPD, EPB41L5, RPL36AL, CPSF2, DYRK1A, SH2D1A, IL6ST, KLHL27, EIF4G3, TGOLN2, CTDNEP1, SSR2, PRPF4, GGCX, LRCH1, DYRK2, IFTAP, ORC4, ASB3, ZNF84, CREBZF, PIM1, LSM14A, MAPRE2, CRLF3, SPEN, AKAP11, GREM2, B4GALT1, SRSF4, MAML2, PRDX6, RREB1, ATP6V1A, CDC5L, MED13L, AVL9, CEP350, DNM1L, GART, MPEG1, CHUK, NAA15, SCIMP, CDK17, BIRC6, WSB1, RAB11FIP2, PDE7A, ERCC8, PPP4R3B, AFF2, BRD4, SCAF8, STK17B, SSH2, AKAP13, CNOT4, EPM2AIP1, PHF20L1, PCSK7, VWA8, LILRA1, UPF2, DIP2B, KDM3B, KTN1, TFDP2, SLC25A12, AP1G1, CTBS, CDKAL1, NLRP6, CHI3L2, PLAGL1, ADTRP, HYCC1, RSRC1, NFATC2IP, ZBED6, RIT1, TRIM66, ABLIM1, C8orf33, TOX, CDK8, DBNDD1, VHL, THAP6, RAD21, TNFSF13, TIMP2, MAPK14, KRABD4, RASA2, SF3B1, DACH1, DPH6, NIPAL3, MYCBP2, PAWR, ENPP5, CD300LF, NIN, CHFR, ARHGEF6, SHPRH, FAM8A1, TENM1, MAP4K4, MPP7, PPP2R5C, PPP2R2A, ZNF14, WDR36, PCSK1N, BCAP29, SRSF11, VTI1A, ATXN7L3B, ETS1, CEP85L, FXYD5, TMEM154, CCDC186, CYRIB, NREP, SNX29, CERS6, KIAA0586, CR1, MIER1, MBD5, RANBP6, SON, IL17RA, CDC42, GPR55, ZRANB2, LONP2, EFR3A, ZNF426, IRAK4, FIG4, WNK1, ACAP2, NUP58, BRWD1, SOX4, HLA-DOB, SEC22B, IBTK, PHACTR4, PDE12, LDOC1, CASP1, ROCK1, KPNA6, CD38, ENOSF1, PDCD6IP, AASDHPPT, SLC39A9, AKAP10, ARHGAP31, HLCS, IGFBP3, HELB, IWS1, APOOL, PRPF38B, STK17A, BTK, GOLGA6L10, SMCHD1, RBM14, PRPF40B, DIP2A, SLC33A1, NCAPD3, CSF2RA, SPG7, ZNF431, MBNL1, ID2, AFF3, PDE4D, FLT3LG, TTC5, TMEM117, ZNF791, LYST, ARHGEF9, MED23, SENP7, HAUS2, TTC24, BROX, NOG, PAK1, MMADHC, CRY1, SLC16A10, SPDYE1, RBM34, RLF, SLC36A4, CBL, SGPP1, BPTF, SLC16A7, ITGA11, VIM, TMEM263, THOC2, ITPR2, NDUFS1, TMEM219, LRRC25, DOK3, ZNF587, ZNF609, VGLL4, SMARCAD1, PCMTD1, CD226, CISH, UBR2, CDK13, YES1, TRA2A, PSME4, KIAA1586, RUFY2, TRIM59, FBXL8, FAM13A, LUC7L2, SLC35A3, ARID1A, USP15
Column: 41514_2024_185_MOESM13_ESM.xlsx-CD4_Tn-name

Genes (166): UBE2V1, PRH1, MDM4, KXD1, EPS8, LRRC23, DIP2A, PEX3, LARS1, SLC39A10, NT5E, TTC14, BLOC1S1, RASGRF2, SNX18, KDM5B, HLA-DMA, PDLIM1, PPP1R2, KIF9, COX6A1, SCML1, MBD6, SUB1, LTN1, HEATR1, RNPC3, RPAP2, P4HB, TLR2, HELB, NFKBIZ, DBNDD2, CASP4, OXNAD1, SMDT1, SREK1, NRIP1, GUK1, CDK19, SATB1, RFXAP, SMCHD1, CCNH, TMEM41B, H4C5, DDI2, CDC40, TMEM160, MRPL10, MRPL14, LMBRD1, NAP1L1, FNBP4, TMEM123, TAF15, MRPL41, RSRP1, ABHD14A, RNMT, CTBS, TBCK, HLA-DPA1, CAND1, NDUFA6, NDFIP1, CELF2, AAK1, ARGLU1, COX5A, YME1L1, ZNF626, BBLN, MON2, OGT, ZNF609, RAD52, TSPYL2, EYA3, SRRM1, DYNLT2, RAB3GAP1, PADI4, ZMAT1, MAML2, CNOT4, BRWD1, ACAP2, RBL2, TBC1D23, RNF7, NOC3L, MTERF1, PDE3B, AMMECR1, PNISR, WDR43, CSNK2A1, APPBP2, TRAPPC1, ADAP2, ZNF10, PRKD3, SNAP47, ZNF426, SUPT20H, BTBD8, GPATCH8, ATM, FTH1, JUN, CD74, RAB9A, SEC11C, IREB2, HIGD2A, NKTR, MRPL22, VIPR1, PTRHD1, TWF1, RNF25, ABT1, CHD6, TRIP11, ACTN1, PRMT3, NDUFS7, ZSCAN18, SRSF11, DNAJC27, NDUFB10, GLE1, KDM2A, NAA16, CDKN2A, SNRPC, AMPD3, TIA1, SLC12A6, CCR9, HLA-DPB1, RNF20, ZNF292, PSMB8, FOXP1, YIPF4, GATAD1, ZNHIT1, GPA33, CHD2, IRAK2, SH3BGRL3, LETM2, GAPDH, PCF11, EPC1, TAF7, NDE1, RBM39, SUPT4H1, IPCEF1, IBTK, PIBF1, ZRANB2, HERPUD1
Column: 41514_2024_185_MOESM13_ESM.xlsx-CD8_Tcm-name

Genes (192): PIGN, RBM39, RPL18A, CDC5L, NSF, RPTOR, D2HGDH, ZFC3H1, PLAC8, RPS7, FNDC3A, BBLN, ATP6V1A, CCNH, RABGAP1, ANO9, BRD9, CEP164, FAM133B, NFATC2, ASTE1, PPM1L, GLOD4, H2BC15, RAI1, H2BC3, ZWILCH, PALLD, SMCHD1, PIGB, CARF, SRRM1, OARD1, BLOC1S6, RLF, BCL10, C19orf53, VIM, CD74, CD164, RPL6, ZNF492, TRMT13, SRSF11, KPNB1, ARHGEF40, CASP4, SMARCA5, NACA, MEF2A, SNAP23, HERC2, TTC14, PTPRE, TAS2R14, SF3B1, XRN1, TMEM41B, MAPRE2, TIA1, PSMC6, GRIPAP1, RBM14, DENND6A, CELF2, TERF1, SLC35E3, TYW5, TRIP11, ARPC5, NSUN6, SH2D3C, PUS7L, RPL14, ST6GALNAC3, ZNF844, ATP9B, MPPE1, TMEM87A, TAF7, HYCC1, DDX21, MYO9A, PYHIN1, GLRX, ACTR3, ILF3, UBXN7, EP300, MOSPD1, LENG8, HNRNPD, VLDLR, BZW1, GMFB, PCF11, TMEM219, DEK, CDC16, LANCL1, RPL29, N4BP2L2, CHD2, RAF1, EPC1, RABL3, RPL7A, MIS18BP1, DGKD, INPP5D, DIP2A, PRPF38B, VPS35, STX12, TCF12, TMEM161B, RNPC3, CTBP2, NKTR, ZRANB2, AP3B1, YTHDC1, RPS19, APOBEC3D, A1BG, H4C5, WSB1, KDM2A, PPP3CC, NRIP1, ZNF10, CNOT4, RAB29, PLAA, RPL24, ANKRD10, ANKRD36C, ACSL3, FTH1, AQR, TBC1D4, STK4, SLC46A3, RNMT, PRKCSH, UBXN4, FNBP4, ZNF451, ICE2, ACO1, RAP1B, UTP23, GLUD1, CYSTM1, CEP78, PMS1, RIC1, SUPT20H, CNST, IFI16, NUCKS1, TMC4, LBR, RAD51B, GTF3A, CEP44, RPL23A, DYNLT2, SMARCAD1, APLP2, RPL19, RPL17, ACAP2, PPP1R2, RPL5, LUC7L3, ZNF302, ZMYM2, TBC1D22A, ATAD1, NIPBL, SMDT1, RPS3, CDC42, MTSS1, ZNF426, HLA-B, DNAI7, ARID1A, ARHGAP30, RSRP1, MDM4
Column: 41514_2024_185_MOESM13_ESM.xlsx-CD8_Tem-name

Genes (202): S100A6, EMP3, ANKRD17, BCLAF1, CTSC, BRMS1, CAPN2, FOSL2, RBM39, COX6A1, MAD2L1BP, CDKN2A, BCL11B, UBE2V1, C1orf21, PRDM1, GREM2, SUZ12, COMTD1, CDPF1, AKTIP, FTH1, NNT, MYL6, CD74, CLIC1, EFHD2, CBL, TESC, RNF126, APMAP, F2R, HDAC2, LMO7, NDUFB7, PIM1, SRSF11, PDCD5, ARF5, CRELD2, CUL5, MATK, N4BP2L2, ARHGAP42, SUPT4H1, KRTCAP2, RIC1, LRPAP1, AAK1, MAPRE2, SLC75A1, TMEM161B, BCL2L1, GADD45GIP1, GNG5, CCNH, KLRG1, CCL5, FLNA, SMCHD1, S1PR5, GAPDH, ARPC2, MAP3K8, CMC1, FOXP1, C12orf75, PRR5L, QSOX2, RNPC3, ANXA1, SOX4, NUCKS1, MYO1F, ABLIM1, STOM, TET3, LGALS1, ARPC5L, SRI, NDUFB4, NRIP1, MYL12B, RBCK1, CASP1, SEC61B, UPP1, PLP2, CD63, ADGRE5, WDR83OS, FGR, TTC3, GABARAP, CDC40, COX8A, TXN, PFN1, DNAJC2, NAP1L1, PMS1, RPRM, P4HB, RBL2, CD99, PNISR, AHNAK, WIPI1, TIA1, MDM4, ARF4, PPP1R2, TYROBP, TEX264, PLCG2, PRCD, NKG7, DHRS7, S100A4, ANXA4, CTSA, NDFIP1, CST7, EPC1, GUK1, RTKN2, VPS28, PTGER2, TRDMT1, CALR, MRPS12, ARHGDIA, TGFBR2, RCAN3, TAGLN2, RPL36AL, CHCHD2, RHOC, DOK2, ABT1, RPL7, RSRP1, LAMTOR4, WDR43, TNRC6B, GLUL, PPP2R2B, STK17B, GZMA, SMDT1, SRGN, B2M, RC3H1, NCR3, MB21D2, RBX1, CEP135, MAFF, SH3BGRL3, PDLIM1, HIBCH, RAC1, CHD3, VOPP1, TPI1, POLR2F, NREP, TTC14, COX5B, NHERF1, KXD1, MT1E, PDE7A, WDR19, S100A11, ABI2, IL2RB, BLOC1S1, TBCE, OPTN, NABP2, CD247, FBLN2, PSMB9, RPL23, TNFRSF1B, ROBO1, GALNT2, RAN, ZNF10, SLC39A9, CYB5R3, KLRB1, TIGIT, DCAF8, TRAPPC1, ADGRG5, APOBEC3C, GPS2, ADAM8, FOXN2, CISH
Column: 41514_2024_185_MOESM13_ESM.xlsx-CD8_Tn-name

Genes (5): CCNH, FTH1, COX6A1, BBLN, GAPDH
Column: 41514_2024_185_MOESM13_ESM.xlsx-DC-name

Genes (11): RPL6, LUC7L3, HBQ1, TTC14, RPS7, PPP2R5C, UBXN7, NUP58, RBM39, GUK1, DYNC1H1
Column: 41514_2024_185_MOESM13_ESM.xlsx-MAIT-name

Genes (253): ATP1B1, UCHL5, IER3, SRRM1, BCL10, PPM1K, ANKRD65, SCP2, FYTTD1, THAP1, TMEM243, UBXN1, GLUD1, NOP58, GABARAPL2, TARS3, RORA, PSMG4, TMEM50A, VAMP5, HSP90B1, PLEKHO2, GRINA, ZBTB1, SS18L2, TNFAIP8, PDCD5, DNAAF1, ARPC5, PFKFB3, BCL2A1, HDAC2, GBP2, NDUFB9, GAPDH, SYNE2, HLTF, ARL4A, ANKRD28, PDE7B, NARS2, CXCL2, RPAP2, HSPD1, EMB, GPR75, SHOC2, PA2G4, HCFC1R1, RHBDF2, COX5B, PADI6, TWF1, MRPL3, NUCLEOLIN, SYCP2L, ETS1, ELF1, SMIM15, DGCR2, PMAIP1, GTF2H3, CALM2, HMGB1, IPCEF1, CCL4, GPN3, ZNF644, ALDH6A1, FTH1, DDX6, PPP1CC, PCF11, TTC39C, CCDC85B, EHD1, PDE4B, PSMA7, ITGA7, RFXANK, TAX1BP1, HSDL2, TSPYL2, CCL3, RAB29, COMMD8, DEGS1, NUDCD2, PPP2CA, SRSF11, FLT3, C1D, SKP1, TOM1, SERF2, USP30, HMGN1, TMX4, FOSB, SNAP23, UBE2J1, TMEM219, VASH1, MRPL42, TRIM59, SPTSSA, SARAF, DEMA1, MRPL41, SBDS, FNIP1, FAM227B, IL1R2, ARF4, ANPEP, JAK3, CCL4L2, NFKBIA, ARL2BP, CHRAC1, SMNDC1, TAF7, PLAA, PPP1R2, CDC42, GADD45B, IBTK, CEBPZOS, NDUFB8, HLA-DQB2, LYRM2, ERH, A1BG, RBM4, RAB3IP, HIGD2A, VBP1, VAMP2, PYHIN1, IMP3, ACTR6, CAPZA2, DYRK4, PRKACB, HIBCH, TMEM160, CAT, OCLN, CYSLTR1, G0S2, MOB4, AKIRIN1, TMEM170A, CCL20, HMGN2, UTP23, RSL1D1, AURKAIP1, PIM3, SLAMF8, PHLDA2, ABCE1, PDCD10, ATXN7L3, OLFM1, PHC2, CD180, AASDHPPT, NBEA, MRPL36, XRN2, TMEM9, BZW1, CANX, LSM14A, H2AC20, LMNA, NAP1L1, BRIX1, COX6A1, BCAS4, CPED1, RAP2B, ACAP1, LBH, ADRB2, SLC25A38, OSTF1, TMEM9B, YWHAZ, ZC3H12A, ESF1, SLC38A1, IKZF3, MYO1G, NELFE, PSMB9, SOD2, ECHDC1, LAPTM4A, TRIP11, EIF3E, CAMK4, ACTR3, ADK, P4HA1, ATF1, SBNO2, RRAD, NAA20, BLOC1S2, TIPARP, RNMT, RANBP1, MAT2B, TRUB1, ZCCHC7, ATN1, GGACT, LSM7, PTMA, NLRC5, LAMTOR3, UFM1, OSBPL11, MYL6, RNASEH2C, CXCL3, PSMD10, OCIAD1, PTGES3, FN1, SMARCA5, BLOC1S1, AGGF1, DNTTIP2, ITPK1, NR4A2, TXNL1, NDUFA7, AP3B1, DUSP2, DTWD1, DNPH1, HNRNPA2B1, ARL4C, DYNLT2, OMA1, ELP4, TNF, PDZK1IP1, KRR1, C10orf95
Column: 41514_2024_185_MOESM13_ESM.xlsx-Mono_classical-name

Genes (54): IFI27, MDM4, PARP3, SRSF11, PRKACB, COX5B, COX6A1, DDX6, G3BP2, TMEM219, RAD21, ZC2HC1A, SLC38A1, CRIP3, PCF11, RAB29, FNBP4, LTA4H, BPNT1, ACAP2, SF3B1, SRRM1, EPC1, ARGLU1, N4BP2L2, AKAP10, C5orf63, GLUD1, PNISR, RBBP7, CD164, LBH, KMT2E, RSRP1, MCM9, ACTR3, NKTR, NOP58, C18orf21, NAP1L1, CELF2, BZW1, CD180, STK4, RPS7, OSGEP, KCNN4, FTH1, P2RY10, RBM39, LAGE3, GAPDH, HMGB1, RLF
Column: 41514_2024_185_MOESM13_ESM.xlsx-Mono_non-classical-name

Genes (41): RNMT, GTF3A, PSMC1, RSRP1, SLC16A1, COX8A, GLT1D1, MGAT4B, NACA, DIP2A, CNN2, GLOD4, BCL10, PLXDC1, HCFC1R1, SRSF11, CD3G, NDUFB9, GUK1, FTH1, CHD2, SNRNP25, NEXN, TCTN3, SYPL1, PCF11, SERF2, ISG20, ZNHIT6, BPGM, USP13, ZMAT1, TNFRSF18, COX6A1, TTC14, RPL6, PPP1R2, CCNH, S100B, GAPDH, RNPC3
Column: 41514_2024_185_MOESM13_ESM.xlsx-NK_CD56-low-name

Genes (109): EML5, HACD1, DAPK1, PDXP, PCF11, ADORA2A, ZMAT1, FBXO9, TC2N, A1BG, ADAP2, HAVCR2, CBFA2T3, IPCEF1, TRIM47, ARF4, TTC14, CD3G, SYCE1, CNOT4, TMEM160, RC3H1, RBM14, RAB15, RSRP1, DNASE1L1, RPS7, CD70, S100B, RAB34, CLPP, KLHL42, EXOC8, ASRGL1, BPGM, TMEM255A, ATAD1, RPL29, NFAM1, LTN1, TWF1, PLXDC1, NDUFB9, PAK1, RBM39, KCNN4, CELF2, NOP58, NACA, TMEM219, ZNF365, PCSK5, RAMP1, TMEM41B, TRMT13, NTN4, CARF, DIP2A, DMKN, NKTR, RPS19, GTF3A, HIGD2A, PER3, OXNAD1, BZW1, PPP1R2, SRRM1, RPL6, KPNB1, RNMT, CEACAM21, CBR4, SGCD, DPEP2, FNBP4, GLOD4, RPL7A, ZFYVE9, UBA6, SHOC2, CD74, TCTN3, IFI16, H2BC15, NDUFB8, MDM4, SELL, SRSF11, PUS7L, SESTD1, FTH1, VWA8, ZNF442, TNFRSF18, PPFIBP2, ZFC3H1, NRIP1, IGFLR1, TAF7, MTR, UTP23, CCNH, PIGB, PMS1, RNPC3, SYPL1, BBLN, LUC7L3
Column: 41514_2024_185_MOESM13_ESM.xlsx-NKT-name

Genes (9): TIAL1, SRSF11, CCT4, NBPF20, BBLN, CCNL1, PSPC1, SPG7, BLOC1S1
Column: 41514_2024_185_MOESM13_ESM.xlsx-pDC-name

Genes (14): FTH1, COQ7, RPS7, NR2C1, CELF2, RPL11, BZW1, ACTR3, CEP44, RPL6, RBM39, RBPJ, RSRP1, TTC14
Column: 41514_2024_185_MOESM13_ESM.xlsx-Tgd-name

Genes (242): TMEM71, VIM, GLRX, TGFBR2, GAPDH, FANCC, UBE2L3, BCL2L1, LGALS3, TAF15, PPP1CA, TMEM41B, SMDT1, INPP1, PLAC8, SATB1, ABT1, HIGD2A, HLA-DPB1, HINT2, UBE2E3, ATM, GTF2H1, SLC25A5, RANGRF, TTC3, COX5B, DCTN2, METTL5, SNU13, ETHE1, RNASEK, PSMD9, ZYX, CAPN7, SMIM12, USP45, ATP6V1F, S100A10, TAP1, DENND5A, NINJ2, EIF3I, YIPF3, NDUFB9, CCDC85B, YES1, RBMS3, PDLIM2, PSMD8, AXIN2, RNF7, BUD31, MBTPS1, UBE2V1, ALDOA, DPY19L4, NDUFA13, LSM2, BAX, SESN3, POU5F2, PSMA7, TMEM143, RAC2, MAPKAPK3, COX6A1, PIK3C2A, FXYD2, CD74, AKAP7, ARL17A, RPL23, LAMTOR4, SRP14, TPM4, TMEM219, ARPC1B, OAZ1, TWF2, RBM39, BRK1, UBE2D2, ALKBH4, VKORC1, GTF3C6, SSR4, SCML1, COX5A, NTAN1, BBLN, PPP4C, COQ4, CHCHD2, MRPL57, CTBP1, TMEM106B, REL, ACTN1, PTRHD1, FOXP1, CCNH, KIAA1958, GABARAP, DESI1, CARD16, COX8A, LAMTOR1, SEC11C, CLTB, S100A6, GMFG, RHOF, NFKBIZ, RGS19, MPC1, RSRP1, RPL7, S100A11, SNX17, CTSC, LIME1, CCDC107, GLIPR2, TCTN3, NOG, RHOG, SHISA5, EDF1, NDUFS7, RWDD4, STX16, NDUFA11, PSMA2, FAM117B, ARHGAP32, MRPL37, MLXIP, PFN1, TXN, CUEDC2, UBXN1, MTR, SIDT1, NDUFB10, SH3BGRL3, PIM2, ADRM1, RHOA, PCF11, HIF1A, ELOF1, BMF, VTI1B, MYL6, C19orf53, SURF4, SUPT4H1, HLA-DMA, TRAPPC1, SRA1, APPBP2, TMEM208, HLA-DPA1, ARPC3, EMP3, CEACAM4, PSMB10, WDR83OS, ARF5, CELF2, PSME1, BCLAF1, CTSA, ACTR6, VAMP8, MLLT3, GUK1, FAS, LCLAT1, S100A4, TMSB10, P4HB, NINJ1, TPGS1, DECR1, SPINT2, RBM14, HERPUD1, MRPL41, SERF2, FLT3LG, TNFRSF4, H4C6, SULT1B1, RWDD1, OXA1L, PSMB8, ARHGDIB, RBCK1, FBL, TAF7, SEC61B, PSMC5, IL6ST, TSPO, VAMP5, CLIC1, PSMB9, MIF4GD, FTH1, RALY, TTC14, JTB, MRPL17, CASP1, SNAP47, REEP5, BIN2, CD70, A1BG, SRSF11, PLP2, GSTK1, IPCEF1, CXCR3, SSNA1, BSG, CHCHD5, AIP, ZNHIT1, CAPN1, ESD, MYO1G, ATP6V0B, RPS27L, BACC1, PRDX1, TBCB, AURKAIP1, CNST, TXNL4B
Column: 41514_2024_185_MOESM13_ESM.xlsx-Treg-name

Genes (5): DEK, TBCA, RPS3, LSM1, JAK1
Column: 41514_2024_185_MOESM14_ESM.xlsx-B_atypical-name

Paper: PMC11606963 (part 23 of 27)
